Paper: PMC10022826
Source: Rummagene, which extracts columns of genes from supplementary tables. Genes are given as human symbols even where the study used another organism, and not in the table's order.

Column: fphar-14-1066018.nxml--Formulation_code; fphar-14-1066018.nxml--Unnamed_0
Caption: was generally found to release the drugs following the first-order kinetics (see Figures 4I–L; **Table 7**)  Model dependent release kinetics of dissolution profiles of loxoprofen sodium from various gastroprotective mini-tablet (F1-F16) formulationsFormulation CodeF1F2F3F4F5F6F7F8F9F10F11F12F13F14F15F16
Genes (10): ATP5PF, F10, F11, F12, F2, F3, F5, F7, F8, F9
